Paper: PMC13786808
Gene lists read by software from the paper's tables and supplementary files (Rummagene). Names were converted to human gene symbols, whatever the organism studied; row order is not kept.

Column: ao6c06286_si_001.xlsx-S1-receptor
Genes (5): TLR3 TLR5 TLR4 TLR1 TLR2
